Source: Rummagene, which extracts columns of genes from supplementary tables. Genes are given as human symbols even where the study used another organism, and not in the table's order.

Genes (9): HSPA1A, TFEB, DNAJB11, MAP4, PAFAH1B1, PHF11, DDX1, EPRS1, NACA
Column: 41467_2017_Article_2005.nxml--Interactor
Caption: BEX**1**  Summary of BEX1-interacting proteins assembled from 3 different screens that fit into a classification of RNA interacting, transport and maturationDDX3xDDX1hnRNPH1PHF11TFEBNACAEPRSDNAJB11PAFAH1B1KIF26bMAP4HSP70

Paper: PMC5709413
